Paper: PMC7477566
Source: Rummagene, which extracts columns of genes from supplementary tables. Genes are given as human symbols even where the study used another organism, and not in the table's order.

Column: 41598_2020_71236_MOESM1_ESM.docx-2-Gene
Caption: as at least 2 serial blood samples collected according to established SOPs (Supplementary Fig. **S1**)  Supplementary Information
Genes (101): AGBL1, GPR158, PSMD1, ZMYND15, GRM7, WIF1, RNF123, FLCN, DNAH2, HDAC9, CNTNAP5, PLXNA3, TRIM72, HPN, TNC, PDZRN4, PFKM, EXOC4, TADA2A, INSM1, GALNT9, ROBO3, DNAJC12, GNAT1, BAP1, PRRG3, PDE4C, DHRS3, MAGI2, HLF, HIPK2, COL27A1, YEATS2, ROBO1, DHX40, DCX, GRIN3A, RAB21, RASA1, EVC2, FMN1, SLC25A4, TNFRSF18, COL14A1, ACTL7B, UNC5C, PRDM15, DNAH7, PDE8B, CNTN6, ALKBH5, DNAH9, PLEKHH1, MRPL2, FGFR2, MROH7, H1-5, N4BP2L2, CASP8, MAP7D3, KIF13B, SMARCA2, GON4L, H2BC11, H3C3, GRIA1, ATR, TFCP2, UTS2R, ANKRD12, SMC3, GCN1, NOL7, PKP3, SALL3, SACS, RB1, GNA13, ZDHHC2, ARID1A, RAET1G, AOC3, SBF2, NR5A1, TRPM3, TMPRSS2, ROBO2, RP1, PRKN, TP53, SLC16A2, NFKB1, HTR5A, MAP3K4, SPTLC2, MTX2, ARFRP1, COQ8B, ZFP36L1, CIT, KIF19

Column: 41598_2020_71236_MOESM1_ESM.docx-3-Gene
Caption: as at least 2 serial blood samples collected according to established SOPs (Supplementary Fig. **S1**)  Supplementary Information
Genes (91): ZDHHC2, GON4L, RAET1G, HPN, AOC3, GCN1, TRIM72, COL14A1, PFKM, CNTNAP5, COL27A1, TNC, RAB21, NOL7, DHRS3, ZFP36L1, GALNT9, RB1, ROBO2, FLCN, GPR158, PDE4C, PRDM15, TMPRSS2, GNA13, PDZRN4, SMARCA2, H1-5, AGBL1, NFKB1, H3C3, ACTL7B, GRIN3A, KIF13B, WIF1, HIPK2, GNAT1, PLEKHH1, PSMD1, GRIA1, MROH7, INSM1, ATR, DNAH7, RNF123, ZMYND15, CIT, DNAH9, UNC5C, RP1, SLC16A2, SPTLC2, CNTN6, ALKBH5, TADA2A, TP53, PKP3, EXOC4, N4BP2L2, HDAC9, MTX2, FMN1, MAGI2, PLXNA3, SALL3, KIF19, YEATS2, COQ8B, HLF, TNFRSF18, DNAJC12, PRRG3, PDE8B, EVC2, ARID1A, DNAH2, DHX40, UTS2R, TFCP2, ANKRD12, NR5A1, SLC25A4, MAP7D3, GRM7, FGFR2, HTR5A, ARFRP1, MAP3K4, CASP8, ROBO3, BAP1

Column: 41598_2020_71236_MOESM1_ESM.docx-4-Gene
Caption: as at least 2 serial blood samples collected according to established SOPs (Supplementary Fig. **S1**)  Supplementary Information
Genes (100): MAGI2, KIF19, PDZRN4, UTS2R, H1-5, SMARCA2, ROBO2, ANKRD12, PLXNA3, TADA2A, TNC, RAET1G, GNAT1, SALL3, DNAJC12, ALKBH5, MAP3K4, PRDM15, GRM7, RP1, CNTNAP5, GCN1, MROH7, GRIN3A, TMPRSS2, RASA1, MRPL2, MAP7D3, PKP3, AGBL1, H3C3, ARFRP1, COL14A1, NOL7, HIPK2, CIT, TRIM72, ARID1A, DHX40, ZFP36L1, HLF, NR5A1, DNAH7, TP53, PFKM, DNAH9, PSMD1, AOC3, GON4L, COQ8B, KIF13B, BAP1, GRIA1, ACTL7B, PRRG3, FMN1, SMC3, H2BC11, ZDHHC2, GALNT9, WIF1, ZMYND15, YEATS2, HDAC9, RNF123, TFCP2, SPTLC2, HPN, SLC16A2, GNA13, ROBO1, FGFR2, EXOC4, MTX2, NFKB1, ATR, TNFRSF18, CNTN6, DHRS3, RB1, PDE4C, DNAH2, GPR158, SBF2, RAB21, PRKN, HTR5A, FLCN, N4BP2L2, TRPM3, EVC2, PDE8B, SLC25A4, PLEKHH1, INSM1, COL27A1, SACS, UNC5C, ROBO3, CASP8

Column: 41598_2020_71236_MOESM1_ESM.docx-5-Gene
Caption: as at least 2 serial blood samples collected according to established SOPs (Supplementary Fig. **S1**)  Supplementary Information
Genes (27): TFCP2, MAP7D3, MROH7, PKP3, UTS2R, GRM7, ZMYND15, TP53, RNF123, NR5A1, EXOC4, FMN1, DNAJC12, KIF19, ROBO2, SALL3, PLXNA3, FLCN, ALKBH5, TNC, COL14A1, ANKRD12, BAP1, ZDHHC2, HLF, GPR158, TMPRSS2
